Paper: PMC7427063
Source: Rummagene, which extracts columns of genes from supplementary tables. Genes are given as human symbols even where the study used another organism, and not in the table's order.

Column: 13578_2020_Article_452.nxml--Gene_symbol
Caption: of them had acquired a male sex-determining gene, i.e. SRY, postulated to occur over **1**  Protein-coding genes and functions on the human Y chromosomePLCXD1GTPBP6PPP2R3BSHOXCRLF2CSF2RAIL3RASLC25A6ASMTLP2RY8AKAP17AASMTDHRSXZBED1CD99SRYRPS4Y1ZFYTGIF2LYPCDH11YTSPY1AMELYTBL1YUSP9YDDX3YUTYTMSB4YVCYNLGN4YHSFY1BPY2KDM5DEIF1AYRBMY1A1PRY2DAZ1CDY1SPRY3VAMP7IL9RPRKYXKRYTXLNGY
Genes (40): CRLF2, DAZ1, UTY, NLGN4Y, BPY2, CSF2RA, RBMY1A1, TBL1Y, GTPBP6, CDY1, PCDH11Y, P2RY8, DDX3Y, PRY2, PPP2R3B, TSPY1, AKAP17A, SHOX, ZFY, VCY, KDM5D, CD99, TGIF2LY, IL3RA, USP9Y, SLC25A6, SPRY3, AMELY, SRY, RPS4Y1, PLCXD1, ASMTL, DHRSX, HSFY1, TMSB4Y, EIF1AY, IL9R, ZBED1, ASMT, VAMP7
